Paper: PMC5634881 (part 5 of 7)
Gene lists read by software from the paper's tables and supplementary files (Rummagene). Names were converted to human gene symbols, whatever the organism studied; row order is not kept.

Column: 13059_2017_1321_MOESM2_ESM.xlsx-Skipped_Exon-Unnamed_1
Caption: specific effects that are independent of interfering with the activity of the latter [16, **2**]  Alternative splicing events in Ct-ERβ cells. (XLSX 850 kb)
Genes (2127): AAMDC, AARSD1, AASDH, AASS, ABAT, ABCA10, ABCA4, ABCA7, ABCB8, ABCC1, ABCD4, ABHD14B, ABHD16A, ABHD3, ABHD6, ABI1, ABLIM2, ABTB1, ACAA1, ACACA, ACACB, ACAD10, ACAP2, ACCS, ACD, ACIN1, ACLY, ACP1, ACSL3, ACTR3B, ACVR1B, ADAM15, ADAM22, ADAM23, ADAM32, ADAMTS19, ADARB1, ADCK1, ADCY6, ADCY7, ADGRB2, ADGRD1, ADGRG1, ADGRL3, ADGRV1, ADIRF, ADNP, AFMID, AFTPH, AGAP1, AGAP4, AGBL2, AGBL3, AGBL5, AGPAT3, AGTPBP1, AHI1, AIG1, AIRIM, AK2, AKAP11, AKNAD1, AKR1A1, AKR1C1, AKR1E2, AKR7L, ALAS1, ALDH1A2, ALDOA, ALOX15, AMDHD2, AMMECR1L, AMOTL1, AMPD2, AMPH, AMT, AMZ1, ANAPC10, ANAPC11, ANK2, ANK3, ANKAR, ANKMY1, ANKRD11, ANKRD12, ANKRD16, ANKRD18A, ANKRD26, ANKRD28, ANKRD30B, ANKRD35, ANKRD36, ANKRD36B, ANKRD9, ANO8, ANTKMT, ANXA11, ANXA2, AOPEP, AP1G1, AP3B2, AP3M2, AP4S1, APBB2, APBB3, APC, APEH, APOL1, APOL3, APOM, APPBP2, AREL1, ARFGAP3, ARHGAP10, ARHGAP12, ARHGAP26, ARHGAP27, ARHGAP32, ARHGAP44, ARHGEF10L, ARHGEF12, ARHGEF3, ARHGEF39, ARHGEF9, ARID1A, ARIH1, ARIH2, ARL17A, ARMC6, ARMC8, ARMCX5, ARMH3, ARPC1B, ARRB2, ARSK, ARV1, ASAH2, ASB1, ASCC1, ASCC2, ASIC1, ASL, ASPH, ASTN2, ASXL1, ATAD3B, ATAT1, ATF3, ATF7IP2, ATG12, ATG16L2, ATG4B, ATG4D, ATG7, ATG9A, ATL2, ATL3, ATP10D, ATP11B, ATP13A4, ATP2A3, ATP5MG, ATP6V1B1, ATP6V1E2, ATP8A1, ATXN1, ATXN2, ATXN3, ATXN7L2, AUH, AUP1, AXDND1, AXIN1, B3GNT4, B4GALT7, BACC1, BAD, BAG6, BANP, BARX2, BAZ2B, BBC3, BBOF1, BBS9, BBX, BCAR1, BCL11B, BCL2L11, BCL2L13, BCS1L, BDP1, BECN1, BICDL1, BID, BKGD, BLCAP, BLNK, BLOC1S6, BLTP1, BMAL1, BMAL2, BMF, BMP2K, BMP7, BOD1L1, BOP1, BORA, BPTF, BRAF, BRCA1, BRSK2, BRWD1, BTBD3, BTD, BTN2A1, BTRC, C11orf65, C16orf46, C1D, C1QTNF6, C1orf159, C1orf21, C1orf52, C2CD5, C2orf15, C2orf42, C4orf36, C5, C5orf34, C8orf58, CA5B, CAB39L, CACNA1D, CACNB2, CACNB3, CADM1, CALCR, CAMK2D, CAMK2G, CAMLG, CANT1, CANX, CAP2, CAPN10, CAPN7, CAPN8, CAPRIN2, CAPS2, CARD8, CARF, CARS2, CASK, CASP3, CASP8, CATSPER1, CATSPERB, CATSPERG, CBFA2T3, CBLB, CBR4, CBY1, CCDC12, CCDC122, CCDC134, CCDC136, CCDC138, CCDC14, CCDC148, CCDC150, CCDC157, CCDC163, CCDC171, CCDC180, CCDC183, CCDC191, CCDC30, CCDC32, CCDC57, CCDC66, CCDC7, CCDC77, CCDC81, CCDC82, CCDC88C, CCDC91, CCDC92, CCHCR1, CCNC, CCND3, CCNH, CCNJL, CCNL1, CCNL2, CCNY, CCP110, CCSER1, CCSER2, CD151, CD44, CD46, CD99L2, CDC14B, CDC16, CDC25C, CDC42BPB, CDK10, CDK11A, CDK12, CDK16, CDK20, CDK5RAP2, CDK7, CDKL3, CDKN1A, CELF1, CELF6, CENATAC, CENPE, CENPK, CENPT, CENPV, CEP128, CEP135, CEP170, CEP192, CEP250, CEP290, CEP43, CEP44, CEP57L1, CEP63, CEP83, CEP97, CERKL, CERT1, CES4A, CETN3, CFAP119, CFAP206, CFAP20DC, CFAP410, CFAP44, CFAP57, CFAP69, CFAP92, CGREF1, CHCHD4, CHD1L, CHD3, CHD6, CHDH, CHFR, CHID1, CHKB, CHN1, CHTF18, CIP2A, CISH, CKB, CLASP2, CLASRP, CLEC16A, CLEC2D, CLHC1, CLIP1, CLK1, CLK2, CLN3, CMC1, CMPK2, CNBD2, CNEP1R1, CNIH3, CNKSR1, CNNM2, CNOT1, CNOT4, CNOT8, COA1, COA8, COG6, COL24A1, COL27A1, COL28A1, COMMD4, COPS7B, COPZ2, CORO7, CPAMD8, CPEB3, CPLANE1, CPNE1, CRACD, CRACDL, CRADD, CRCP, CRELD1, CREM, CRLS1, CRPPA, CRTC2, CS, CSAD, CSNK2A1, CSPP1, CSRNP2, CSTPP1, CTBP2, CTNNBIP1, CTNND1, CTNND2, CTSB, CUL3, CWF19L1, CXXC5, CYB561D1, CYB5R5, CYBC1, CYP20A1, CYP2C8, CYRIB, D2HGDH, DAB2, DAG1, DAGLA, DAGLB, DAP3, DBF4B, DCAF17, DCAF8, DCTD, DCTN6, DDHD2, DDIAS, DDR1, DDX43, DDX46, DDX52, DDX60L, DECR1, DECR2, DEDD2, DEF8, DEK, DELE1, DENND3, DENND6B, DEPDC1, DEPDC1B, DEPDC4, DERL1, DGLUCY, DHRS4, DHRS4L2, DHRSX, DHX58, DIAPH1, DIAPH2, DICER1, DIO2, DIPK2A, DIS3, DLG1, DLGAP4, DLGAP5, DMAC2, DMC1, DMD, DMKN, DMTF1, DMTN, DMWD, DMXL1, DNAH1, DNAH11, DNAH14, DNAH5, DNAH6, DNAH7, DNAI4, DNAJB14, DNAJB4, DNAJB5, DNAJB6, DNAJC10, DNAJC19, DNAJC22, DNAJC25, DNAJC6, DNAL1, DNASE1, DNHD1, DNM1, DNM1L, DNMT1, DNMT3B, DOLPP1, DONSON, DOP1A, DPF3, DPH7, DPP8, DRAM1, DRAM2, DRC10, DRC3, DROSHA, DSC1, DSN1, DST, DSTYK, DTNBP1, DTWD1, DTX3, DTYMK, DUSP22, DYNLL1, DYRK1A, DYRK1B, DYRK2, DYRK4, E2F6, EBP, EBPL, ECHDC2, ECT2, EDC3, EDRF1, EEF1D, EFCAB13, EFCAB6, EFHB, EFNA3, EHBP1, EHHADH, EHMT1, EI24, EIF3H, EIF4A2, EIF4E2, EIF4G1, EIF4G3, ELF4, ELF5, ELK1, ELMOD3, ELOC, ELOVL7, EME1, EML1, EMSY, ENAH, ENC1, ENDOV, ENOSF1, ENOX2, ENTPD6, ENTPD8, ENTR1, ENTREP3, EP400, EPB41, EPB41L1, EPB41L2, EPG5, EPHA10, EPM2A, EPN1, EPN3, EPS15, EPS8L1, EPS8L2, EPSTI1, ERAP1, ERBB4, ERBIN, ERC1, ERC2, ERGIC1, ERI2, ESPL1, ESRP1, ETFA, ETS2, ETV6, EVA1C, EVI5, EVL, EXD3, EXO5, EXOG, EXOSC9, EYA3, EYA4, F11R, FAAP20, FABP6, FAHD1, FAHD2A, FAM107B, FAM114A1, FAM131A, FAM13A, FAM13B, FAM151B, FAM161A, FAM178B, FAM184A, FAM193A, FAM193B, FAM219B, FAM221A, FAM227B, FAM234A, FAM24B, FAM47E, FAM53A, FAM86B2, FANCB, FANCD2OS, FANCE, FANCI, FANK1, FASTK, FAXC, FBH1, FBXL13, FBXL2, FBXL5, FBXL6, FBXO10, FBXO16, FBXO41, FBXO44, FBXW10B, FBXW11, FCHO1, FCSK, FDFT1, FDPS, FER, FGF13, FGFR1, FGFR1OP2, FGFR4, FHAD1, FHIP2B, FHL2, FIGNL1, FILIP1L, FIP1L1, FKBP1B, FKBP7, FLAD1, FLOT2, FLT3LG, FMNL3, FMO5, FN1, FNBP1, FNIP2, FOCAD, FOXN2, FOXP1, FOXP2, FOXRED1, FRAS1, FRMD5, FRYL, FSD1L, FSIP2, FUBP1, FXYD3, G3BP2, GAA, GAB1, GAB2, GABPB1, GABPB2, GAK, GALNS, GALNT10, GALNT14, GALNT2, GALNTL6, GAPVD1, GARNL3, GAS2L3, GATAD2A, GATD1, GCFC2, GCNT1, GCOM1, GEMIN8, GGT1, GHR, GID4, GIGYF2, GINS1, GINS3, GIPC1, GKAP1, GLB1, GLB1L, GLIPR1L2, GLMN, GLT8D1, GLT8D2, GLUD1, GNB1, GNPDA1, GOLGA3, GOLGA8A, GOLGA8B, GOLM2, GORASP1, GPATCH2, GPER1, GPHRB, GPR137, GPR137B, GPR155, GPRASP3, GPS1, GPT, GRAMD4, GRB10, GRHL1, GRHPR, GRIP1, GRK3, GRK4, GRM4, GSAP, GSE1, GSG1L, GSTT1, GTF2I, GTF3C5, GTPBP10, GTPBP8, GUCD1, GUK1, GULP1, GUSB, GXYLT2, GYG2, HACD1, HACL1, HAGH, HAUS1, HDAC10, HDAC11, HDAC2, HDAC7, HDAC9, HDLBP, HDX, HERC3, HERPUD2, HHAT, HIKESHI, HIVEP3, HLCS, HMBOX1, HMCN1, HMGA1, HMGB1, HMGN1, HMGN5, HNRNPA1, HNRNPA1L2, HNRNPAB, HNRNPH1, HOOK3, HOPX, HP1BP3, HPS1, HR, HRAS, HROB, HSCB, HSD17B6, HSF1, HSF2BP, HYCC1, HYCC2, HYKK, HYLS1, HYOU1, IAH1, ICA1L, IDE, IDH3A, IDH3G, IDNK, IFI44, IFI44L, IFNGR2, IFT122, IFT20, IGBP1, IGF2BP2, IKBKG, IL17RC, IL1R1, IL1RAP, IL4R, IMMP1L, IMPDH1, INCENP, INF2, INPP4B, INPP5F, INPP5K, INSYN2A, INTS11, INTS12, INTS14, INTS4, INTS7, INVS, IP6K1, IP6K2, IQCB1, IQCE, IQCH, IQCK, IQSEC1, IQUB, IRAK4, IRF7, IRX5, ISOC2, ISYNA1, ITGA1, ITGB1BP1, ITM2C, ITPRID2, JADE1, JADE2, JMJD1C, JMJD7, JMJD7-PLA2G4B, KANK1, KANSL2, KANSL3, KAT2A, KAT5, KATNAL2, KATNIP, KAZALD1, KCNG1, KCNH3, KCNMA1, KCTD13, KCTD17, KCTD21, KCTD9, KDM4B, KDM4C, KDM6A, KHK, KIAA0319, KIAA0825, KIAA1191, KIAA1328, KIF12, KIF13A, KIF13B, KIF21A, KIF23, KIF27, KIF2C, KIF3A, KIFC3, KLC1, KLHL13, KLHL17, KLHL24, KLHL3, KLHL42, KLHL5, KLHL8, KMT2A, KMT2C, KMT2E, KMT5A, KNSTRN, KPNA5, KPNA7, KRABD3, KRABD4, KRABD5, KSR1, KTN1, KYAT1, L2HGDH, LACC1, LAMA5, LAMB1, LARGE1, LARP1B, LARP4, LARP7, LCA5L, LCLAT1, LCN12, LETMD1, LGMN, LHX6, LIMK2, LIN54, LIN7B, LLGL2, LMF1, LMNA, LMO7, LOXL1, LOXL3, LPAR2, LPCAT1, LPIN1, LPP, LRCH3, LRIF1, LRIG2, LRP4, LRP8, LRRC17, LRRC23, LRRC27, LRRC37A3, LRRC39, LRRC42, LRRC69, LRRC75B, LRRFIP1, LRSAM1, LSM14B, LSR, LTBP4, LYPD6B, LYRM1, MACC1, MACROH2A1, MAGI1, MAK, MALRD1, MAMDC4, MAMLD1, MAN1A2, MANBA, MANBAL, MANEAL, MAP2K3, MAP2K4, MAP3K10, MAP3K5, MAP3K6, MAP3K8, MAP4K1, MAP4K2, MAP4K4, MAPK10, MAPK15, MAPK8, MAPK9, MAPKAP1, MAPKAPK5, MAPT, MARF1, MARK2, MARK3, MAST4, MATCAP1, MATCAP2, MAZ, MBD1, MBD5, MBIP, MBNL1, MBNL2, MBNL3, MBTD1, MBTPS1, MCEE, MCM9, MCMBP, MCOLN3, MCTP1, MDH1B, MDM2, MDM4, MDN1, MEAK7, MECP2, MECR, MED12L, MEF2A, MEGF6, MEIS1, MEIS2, MEMO1, METTL22, METTL26, METTL2B, METTL4, METTL6, METTL8, MFAP3L, MFF, MFSD8, MGA, MGAT1, MGAT5, MGRN1, MGST1, MIA2, MINDY2, MINDY3, MIOS, MIPOL1, MISO1, MKS1, MLH3, MLKL, MLLT1, MLLT10, MMEL1, MMS22L, MOB1B, MOCS1, MOK, MORN1, MOSPD1, MPDU1, MPDZ, MPG, MPND, MPPE1, MPST, MRM2, MRNIP, MROH8, MRPL33, MRPL48, MRPL55, MRPS28, MRRF, MSMB, MSRB3, MTA1, MTERF4, MTG1, MTIF3, MTMR10, MTMR2, MTO1, MTRES1, MTREX, MTRF1, MTRF1L, MTRR, MUTYH, MVD, MX1, MXD3, MXD4, MXI1, MYBL1, MYEOV, MYL6, MYO15A, MYO18A, MYO5A, MYO6, MYT1, N4BP2, N4BP2L2, NAALADL2, NAB1, NABP1, NABP2, NACA, NAF1, NAGPA, NAPB, NARF, NAT1, NAXD, NBEAL2, NBPF11, NBPF20, NBPF3, NBPF8, NCALD, NCAPG2, NCK2, NCOR1, NCOR2, NCSTN, NDFIP1, NDRG4, NDST1, NDUFAF1, NDUFAF5, NDUFAF6, NDUFAF7, NDUFB2, NDUFB5, NDUFC1, NDUFS4, NDUFS8, NDUFV1, NEDD1, NEDD4L, NEK10, NEK11, NEK3, NEK5, NEK6, NEMP1, NETO2, NEURL4, NEXN, NF2, NFASC, NFAT5, NFATC3, NFIB, NFKBIE, NFRKB, NGLY1, NIN, NIPA1, NIPA2, NISCH, NIT2, NKD2, NKTR, NLN, NME4, NME6, NMNAT3, NMU, NOD1, NOL10, NOL3, NPAS3, NPNT, NPTN, NQO2, NR1H3, NR4A1, NR4A2, NRCAM, NRDC, NRK, NRL, NRM, NRSN2, NSDHL, NSRP1, NSUN7, NT5C2, NT5C3A, NTAQ1, NTMT1, NUBP2, NUCB2, NUDT7, NUP214, NUP50, NUP62, NUTF2, NXPE3, OASL, OAT, OAZ3, OCIAD1, OFD1, OGFOD2, OLFML3, OPA1, OPRL1, ORAI3, ORMDL1, OS9, OSBP2, OSBPL6, OSBPL8, OSER1, OTUD6B, OTULIN, OXNAD1, OXR1, P2RX2, P4HA2, PABIR2, PACRGL, PACSIN3, PAFAH1B2, PALLD, PALM2AKAP2, PAM, PANX2, PAQR3, PARD3, PARP11, PARP12, PARP6, PARPBP, PATE2, PATJ, PATZ1, PAX5, PBRM1, PBX1, PCBP4, PCGF3, PCK2, PCLO, PCNX1, PCSK4, PCSK7, PCYT2, PDCD10, PDCD6, PDE4C, PDE4DIP, PDE9A, PDK1, PDP1, PDPK1, PDPR, PDXDC1, PDZD4, PDZK1, PDZRN3, PEDS1, PELI3, PEPD, PEX10, PEX11A, PEX2, PFDN4, PGAP1, PGAP2, PGM3, PGPEP1, PGR, PGS1, PHEX, PHF11, PHF20, PHF21A, PHF21B, PHF3, PHKA2, PHKB, PHTF2, PHYKPL, PI4KB, PIBF1, PID1, PIEZO1, PIGA, PIGC, PIGL, PIGN, PIGO, PIGQ, PIK3C2B, PIK3C2G, PIKFYVE, PINX1, PIP5K1B, PIP5K1C, PIP5KL1, PKD1, PKIG, PKM, PLA2G12A, PLA2R1, PLCB4, PLCD3, PLCH1, PLD3, PLEC, PLEKHA1, PLEKHA5, PLEKHA6, PLEKHA7, PLEKHB2, PLEKHG2, PLEKHN1, PLK4, PLPP1, PLS1, PLSCR3, PLSCR4, PLXNB2, PMF1, PML, PMM2, PMS2, PNPLA2, PNPLA8, POC1B, POC5, POFUT2, POGLUT1, POLDIP3, POLM, POLR2G, POLR2J2, POLR3GL, POLR3H, POM121, POMT1, PORCN, POU2F1, PPARG, PPCDC, PPFIA1, PPFIA4, PPFIBP1, PPIA, PPIL2, PPIL3, PPIP5K1, PPIP5K2, PPL, PPM1A, PPM1K, PPP1R12A, PPP1R12B, PPP1R12C, PPP1R18, PPP1R1A, PPP1R1C, PPP1R35, PPP1R36, PPP1R3E, PPP2R5C, PPP3CB, PPP4R1, PPP6R2, PPP6R3, PPT2, PRC1, PRDM15, PRDM6, PRELID3A, PRIM2, PRIMPOL, PRKAR1A, PRKCD, PRKCE, PRKRIP1, PRKX, PRLR, PRMT2, PRMT7, PROCA1, PROM2, PROS1, PROSER1, PRP4K, PRPF39, PRPF40A, PRPSAP2, PRR14, PRR4, PRR5-ARHGAP8, PRR7, PRRC2B, PRSS35, PRSS36, PRTG, PRXL2C, PSD, PSD4, PSEN1, PSG4, PSMC2, PSME3, PSME3IP1, PSPH, PTBP1, PTBP2, PTBP3, PTCD2, PTER, PTGER3, PTK2, PTK2B, PTK6, PTPN18, PTPRA, PTPRS, PUF60, PUM2, PUS1, PUS10, PUS7, PUSL1, PWWP2A, PXN, PXYLP1, PYM1, QRICH1, QTMAN, QTRT2, R3HCC1L, R3HDM1, RAB11FIP1, RAB11FIP3, RAB28, RAB29, RAB30, RAB4A, RAB5B, RAB8B, RABGAP1, RABGGTB, RABL2A, RAC1, RACGAP1, RAD51, RAD51AP1, RAD51D, RAD52, RAD54B, RAD9B, RAI2, RALGAPA1, RALGAPA2, RALGPS1, RALY, RAN, RANBP17, RANBP3, RAP1A, RAP1GAP, RAP2C, RAPGEF2, RARA, RARG, RASGRP3, RASSF7, RBBP7, RBBP9, RBFOX2, RBIS, RBM10, RBM11, RBM18, RBM23, RBM38, RBM47, RBM6, RBMS2, RBPJ, RBPMS, RBSN, RCC1, RCCD1, RCE1, RCOR3, RELB, RELCH, RELL2, RENBP, REPIN1, REPS1, RERE, RET, REV3L, REX1BD, RFX2, RFX3, RGL1, RGL2, RGL3, RGS14, RGS19, RGS22, RHBG, RHEB, RHOBTB1, RHOT1, RIBC1, RIC8B, RIF1, RIMS2, RIPK2, RIPOR1, RIPOR3, RMDN2, RMP64, RNASET2, RNF13, RNF144B, RNF146, RNF170, RNF19A, RNF214, RNF24, RNF34, RNF38, RNFT1, RNH1, RNPS1, RO60, RPAIN, RPGRIP1L, RPP14, RPP38, RPS2, RPS24, RPS6KA3, RPS6KC1, RPS6KL1, RPSA2, RRBP1, RREB1, RSL24D1, RSRP1, RTKN2, RTN2, RTN3, RUBCN, RUFY3, RUNX1, RUNX1T1, RUNX2, RWDD3, RXRB, S100A13, SAC3D1, SAMD10, SAMD4B, SANBR, SAT2, SBF1, SBF2, SCAF8, SCAI, SCAP, SCFD1, SCHIP1, SCLT1, SCMH1, SCML1, SCOC, SCUBE2, SDC1, SDR39U1, SEC13, SEC16A, SEC22A, SEC24D, SEC31A, SEC31B, SEMA3C, SEMA4F, SEMA6C, SEMA6D, SENP5, SENP6, SERGEF, SERHL2, SERPINB1, SETD5, SETD9, SETDB2, SEZ6L2, SF1, SF3A3, SFI1, SFMBT1, SFXN5, SGO1, SGSM1, SH2D3A, SH2D4A, SH3BP1, SH3TC1, SH3YL1, SHISA5, SHISA9, SHOC1, SHPRH, SHROOM1, SIDT1, SIK3, SIMC1, SIN3A, SIN3B, SINHCAF, SIPA1L1, SIRAL2, SIRT2, SIRT5, SIRT6, SKA3, SLAIN1, SLC15A2, SLC15A4, SLC16A10, SLC16A7, SLC22A15, SLC22A17, SLC22A23, SLC24A1, SLC25A14, SLC25A16, SLC25A17, SLC25A19, SLC25A23, SLC25A26, SLC25A29, SLC25A45, SLC29A1, SLC29A2, SLC2A11, SLC2A6, SLC2A8, SLC35A3, SLC35B1, SLC35B3, SLC35D2, SLC35D4, SLC35E2B, SLC36A4, SLC37A1, SLC37A2, SLC37A4, SLC38A12, SLC38A6, SLC39A1, SLC39A13, SLC41A2, SLC44A3, SLC4A10, SLC4A7, SLC5A6, SLC66A2, SLC68A1, SLC6A14, SLC7A6, SLC8B1, SLC9A5, SLCO4A1, SLMAP, SLTM, SMAD5, SMARCA4, SMARCC2, SMC1B, SMC4, SMG7, SMIM11, SMIM29, SMPD4, SMPDL3A, SMTN, SMUG1, SMURF1, SNAP47, SNAPC5, SNRNP70, SNRPA1, SNTB2, SNX13, SNX14, SNX24, SNX5, SNX7, SOBP, SORBS3, SOS1, SOS2, SP110, SPAG1, SPATA1, SPATA18, SPATA20, SPATA6L, SPATA7, SPATS2, SPATS2L, SPG21, SPIN1, SPMAP2, SPNS1, SPOP, SQSTM1, SREBF2, SRGAP3, SRP19, SRPK1, SRPK2, SRRT, ST3GAL3, ST3GAL5, ST6GALNAC6, ST7L, STAG1, STARD3NL, STARD8, STAT6, STBD1, STK24, STK36, STKLD1, STOML1, STON1, STON1-GTF2A1L, STOX2, STPG1, STPG2, STRBP, STRN3, STX16, STXBP5, SUCLA2, SUCO, SUGP2, SUGT1, SUMF1, SUMF2, SUN2, SUOX, SUSD1, SUZ12, SVIL, SYBU, SYDE2, SYNE1, SYNE2, SYNE4, SYNGAP1, SYNGR3, SYNJ1, SYNJ2BP, SYNRG, SYT12, SYT7, SYTL2, SYTL3, TAFA2, TAMM41, TAPBPL, TAPT1, TARS3, TASOR2, TASP1, TATDN1, TBC1D10A, TBC1D12, TBC1D13, TBC1D19, TBC1D22A, TBC1D30, TBC1D32, TBC1D5, TBC1D8, TBCD, TBCEL, TBL1XR1, TBL2, TCAF1, TCERG1, TCF12, TCF20, TCF7L2, TCP1, TCTN1, TDP1, TDRD12, TEAD1, TEAD2, TEDC2, TEP1, TESK2, TEX30, TFDP1, TGFBR2, THAP1, THAP6, THAP9, THEM4, THRAP3, THRB, THTPA, THUMPD2, THYN1, TIA1, TIMMDC1, TINF2, TIRAP, TKFC, TLE1, TLE3, TLK2, TLR5, TM2D1, TM2D3, TM7SF3, TM9SF4, TMBIM6, TMCC1, TMCO4, TMCO6, TMEM116, TMEM129, TMEM131, TMEM131L, TMEM143, TMEM144, TMEM14B, TMEM14C, TMEM161B, TMEM164, TMEM168, TMEM175, TMEM218, TMEM229B, TMEM234, TMEM25, TMEM254, TMEM39B, TMEM40, TMEM44, TMEM45B, TMEM50B, TMEM53, TMEM62, TMEM63A, TMEM65, TMEM67, TMEM91, TMEM94, TMPO, TMSB15B, TMTC4, TMX2, TNFRSF10C, TNFSF13B, TNNT2, TNRC18, TNRC6C, TNS1, TOGARAM1, TOM1L1, TOM1L2, TOP3B, TOP6BL, TOR2A, TP53I11, TP53INP1, TPCN1, TPCN2, TPD52L1, TPK1, TPRA1, TPTE, TPTE2, TRA2A, TRAF3, TRAM1, TRAPPC12, TRAPPC13, TRAPPC6A, TRAPPC9, TRIM14, TRIM16, TRIM26, TRIM3, TRIP11, TRIQK, TRMO, TRMT11, TRMT13, TRMT2B, TRMT61B, TRMU, TRNAU1AP, TRPC1, TRPC6, TRPM4, TRPS1, TRPT1, TSC2, TSC22D2, TSEN15, TSEN2, TSFM, TSG101, TSGA10, TSLIG1, TSNARE1, TSNAXIP1, TSPAN14, TSPAN5, TSSC4, TTC38, TTC6, TTC7A, TTI1, TTLL11, TTLL3, TTLL7, TTPAL, TTYH1, TUBE1, TUBGCP4, TUSC3, TVP23C-CDRT4, TXNRD2, TYSND1, TZMP1, U2AF1L4, UBAP1, UBAP2L, UBE2C, UBE2D3, UBE2E3, UBE2I, UBE2J2, UBE2K, UBE2Q2, UBE2V1, UBE3A, UBL7, UBP1, UBQLN1, UBXN11, UBXN6, UGGT2, UGP2, UIMC1, ULK3, ULK4, UNC119, UNG, UNKL, URGCP, USB1, USF2, USP10, USP13, USP15, USP21, USP25, USP28, USP3, USP33, USP37, USP54, UTP18, UTRN, VAPA, VAPB, VAV2, VCPKMT, VDR, VEZT, VKORC1, VKORC1L1, VLDLR, VPS13B, VPS13D, VPS29, VPS39, VPS52, VSIG10, VTCN1, VWDE, WAC, WARS1, WASF1, WASHC2C, WASHC5, WBP1, WDFY3, WDPCP, WDR27, WDR33, WDR37, WDR44, WDR53, WDR82, WDR89, WDSUB1, WHR1, WIZ, WNK1, WWP1, WWP2, XIAP, XKR9, XPO1, XPO6, XRRA1, YAF2, YAP1, YBEY, YDJC, YIPF1, YPEL5, ZBTB1, ZBTB10, ZBTB21, ZBTB24, ZBTB25, ZBTB35, ZBTB38, ZBTB7B, ZCCHC10, ZCCHC7, ZCWPW1, ZDHHC16, ZDHHC24, ZFAND4, ZFAND6, ZFP2, ZFP69B, ZFYVE26, ZHX3, ZKSCAN8, ZMAT4, ZMAT5, ZMIZ2, ZMYM2, ZMYM4, ZNF10, ZNF107, ZNF133, ZNF138, ZNF140, ZNF142, ZNF146, ZNF18, ZNF185, ZNF189, ZNF195, ZNF202, ZNF207, ZNF226, ZNF227, ZNF23, ZNF232, ZNF239, ZNF250, ZNF257, ZNF26, ZNF263, ZNF266, ZNF280D, ZNF285, ZNF345, ZNF384, ZNF418, ZNF43, ZNF433, ZNF438, ZNF442, ZNF461, ZNF497, ZNF507, ZNF512, ZNF516, ZNF518A, ZNF528, ZNF541, ZNF551, ZNF561, ZNF565, ZNF568, ZNF573, ZNF585A, ZNF587, ZNF618, ZNF620, ZNF628, ZNF630, ZNF639, ZNF652, ZNF664, ZNF678, ZNF680, ZNF681, ZNF682, ZNF687, ZNF691, ZNF706, ZNF707, ZNF721, ZNF724, ZNF749, ZNF76, ZNF761, ZNF772, ZNF786, ZNF789, ZNF81, ZNF813, ZNF821, ZNF83, ZNF860, ZNF91, ZNF92, ZNG1A, ZNG1B, ZNG1E, ZNG1F, ZNHIT1, ZSCAN31, ZSCAN32, ZSWIM3, ZSWIM7, ZWILCH, ZYG11A

Column: 13059_2017_1321_MOESM2_ESM.xlsx-Retained_intron-Table_S2A_2_List_of_transcripts_having_Retained_intron_alternative_splicing_events_in_Ct-ERβ_cells
Caption: specific effects that are independent of interfering with the activity of the latter [16, **2**]  Alternative splicing events in Ct-ERβ cells. (XLSX 850 kb)
Genes (450): ABCC3, ABCD4, ABTB1, ACAA1, ACAD11, ACBD4, ACTR1B, ADA, ADAM32, ADAM8, ADARB1, ADCK5, ADD1, ADM, AFTPH, AKNA, AKR1C1, ALPK1, ALS2CL, ANKRD13D, ANKRD18A, ANKZF1, ANO9, AP1G2, AP3B2, APEX1, ARHGAP30, ARHGAP33, ARHGAP4, ARHGEF16, ARHGEF4, ARHGEF40, ARL6IP4, ARMC10, ARMCX6, ARSA, ASCC2, ASIC3, ATF3, ATP13A1, ATP1A3, ATXN2L, AUP1, AXIN1, AZIN2, B4GALNT1, B4GALNT3, B4GALNT4, BCKDHB, BCKDK, BCL3, BDH2, BICD2, BOC, BRAT1, BTBD3, BTN3A3, BTNL9, C1QTNF12, C1orf35, C2CD2L, C8G, C8orf58, CALCOCO1, CAPRIN2, CARD19, CARS2, CC2D1B, CCDC14, CCDC180, CCDC183, CCDC24, CCDC74B, CCDC78, CCDC9B, CCHCR1, CCNDBP1, CCS, CDK10, CDK11A, CDK16, CDK18, CELSR2, CENPT, CEP192, CFAP119, CFAP410, CHKB, CHRD, CHTF18, CHTOP, CLCN7, CLK1, CLK4, CLTCL1, CNBP, CNKSR1, COASY, COL6A3, COL7A1, CPSF7, CRACR2B, CRELD1, CRTC2, CTPS1, CUTA, CYP4F11, CYP4V2, DCTN3, DCUN1D4, DDX11, DDX17, DDX55, DECR2, DENND5A, DENND6B, DERL3, DGAT1, DGKA, DHRS13, DHRS2, DMKN, DNAH1, DNAJC4, DOCK8, DPM2, DPP7, DRC12, DRC3, DSN1, DUSP28, DXO, ECHDC2, EIF2B5, EML3, EML6, ENDOV, EPS8L1, ESPN, EWSR1, EXOC7, F12, FAHD2B, FAM133B, FAM135A, FANCI, FANK1, FASTK, FBXW5, FCHSD1, FCSK, FGFR1, FNBP1L, FSCN2, GAA, GALT, GLYR1, GNG5, GPS1, GPT, GRB7, GSDMB, GTF3C1, HAGHL, HCN3, HDAC10, HDLBP, HELZ2, HEMK2, HERPUD2, HEXD, HLA-DMA, HMBS, HNRNPH1, HNRNPH3, HPN, HSPG2, ICOSLG, IDH3A, IDH3G, IFRD2, IFT140, IFT88, IGSF9, IL17RB, IL17RC, ILKAP, IMP4, INTS3, INVS, IPO4, IRF5, IRF7, ITGA10, ITGA7, ITPRID2, ITSN1, IZUMO4, JMJD7-PLA2G4B, JMJD8, KATNB1, KIAA1671, KIF12, KIZ, KLF4, KLHDC4, KLHL21, KLHL35, KNDC1, KRI1, KRIT1, KRT15, KRTCAP2, LARP1B, LDHD, LFNG, LIME1, LLGL1, LMLN, LRCH4, LYPLA2, LZTR1, MAL2, MAMDC4, MAN2A2, MAN2C1, MAP3K12, MAP3K6, MAPKBP1, MATR3, MBTD1, MCF2L2, MCM3AP, MCMDC2, MCOLN1, MCRIP1, MDP1, MECR, MED17, METTL2B, MFSD2B, MIB2, MICAL1, MICALL2, MIIP, MITD1, MMAB, MMP11, MOB2, MOK, MRNIP, MROH6, MRPL23, MRPL28, MST1, MTG1, MTO1, MUS81, MXD3, MYO15A, NAGK, NCF4, NCKAP5L, NCOR2, NECAB3, NEIL1, NEK8, NEK9, NFATC4, NGDN, NGLY1, NKTR, NME4, NOL3, NOXRED1, NPAS2, NPHP4, NPRL2, NR1H3, NRBP2, NSD1, NT5C3B, NUBP2, NUDT8, NXF1, OBSL1, OGFOD2, OGT, OPLAH, OSGEPL1, P2RX2, P3H1, PAN2, PAXX, PCBP4, PCNT, PCNX2, PDZD7, PFDN5, PHF1, PHKG2, PHPT1, PIDD1, PIGO, PIP5KL1, PITPNM1, PKD1, PLEKHA1, PLEKHG4, PLEKHH2, PLEKHN1, PLXNB2, PNCK, PNPLA7, PODXL, POFUT2, POLM, POLR2G, PPOX, PPP1R16A, PREB, PRPF39, PRPF40B, PRR14, PRRT3, PRX, QKI, RAB11FIP1, RAB24, RABGGTA, RAD52, RAPGEF3, RBM33, RBM45, RBM5, RBM6, RCCD1, REC8, RENBP, REV1, RHBDF2, RHBG, RHOT2, RIPOR1, RNF123, RNF44, RNPEPL1, ROBO3, ROGDI, RPGR, RPL3, RPP21, RPS17, RPS9, RWDD2B, SAMD4A, SASS6, SBF1, SETD4, SGK1, SH2D3A, SH3BP2, SH3TC2, SHMT2, SIGMAR1, SLC10A3, SLC12A9, SLC22A5, SLC25A14, SLC25A37, SLC6A19, SLU7, SLX4, SNRPA1, SNX22, SPAG4, SPAG8, SPEF2, SPEG, SPOCD1, SREBF1, SRRM1, SRSF5, SSR2, ST3GAL1, STARD3NL, STARD9, STUB1, SULT1A2, SUSD2, SYCP3, SYNE1, SYT8, SYVN1, TAFAZZIN, TAPBPL, TCIRG1, TERF2, TGFB1I1, THBS3, TINAGL1, TKFC, TMEM107, TMEM191C, TMEM218, TMEM234, TMEM25, TMEM33, TNFRSF25, TNS1, TOMM40, TONSL, TOP3B, TPCN1, TRAPPC6B, TREX1, TRIM22, TRIM41, TRMU, TRNAU1AP, TSNAXIP1, TTC31, TTLL3, TUBGCP6, TXNRD2, ULK3, UNC45A, VARS2, VPS13D, VPS28, VPS51, WDR24, WDR73, WDR90, YBX3, YDJC, ZBP1, ZBTB17, ZFP69B, ZNF226, ZNF232, ZNF311, ZNF34, ZNF419, ZNF438, ZNF446, ZNF516, ZNF598, ZNF7, ZYX

Column: 13059_2017_1321_MOESM2_ESM.xlsx-Retained_intron-Unnamed_1
Caption: specific effects that are independent of interfering with the activity of the latter [16, **2**]  Alternative splicing events in Ct-ERβ cells. (XLSX 850 kb)
Genes (449): ABCC3, ABCD4, ABTB1, ACAA1, ACAD11, ACBD4, ACTR1B, ADA, ADAM32, ADAM8, ADARB1, ADCK5, ADD1, ADM, AFTPH, AKNA, AKR1C1, ALPK1, ALS2CL, ANKRD13D, ANKRD18A, ANKZF1, ANO9, AP1G2, AP3B2, APEX1, ARHGAP30, ARHGAP33, ARHGAP4, ARHGEF16, ARHGEF4, ARHGEF40, ARL6IP4, ARMC10, ARMCX6, ARSA, ASCC2, ASIC3, ATF3, ATP13A1, ATP1A3, ATXN2L, AUP1, AXIN1, B4GALNT1, B4GALNT3, B4GALNT4, BCKDHB, BCKDK, BCL3, BDH2, BICD2, BOC, BRAT1, BTBD3, BTN3A3, BTNL9, C1QTNF12, C1orf35, C2CD2L, C8G, C8orf58, CALCOCO1, CAPRIN2, CARD19, CARS2, CC2D1B, CCDC14, CCDC180, CCDC183, CCDC24, CCDC74B, CCDC78, CCDC9B, CCHCR1, CCNDBP1, CCS, CDK10, CDK11A, CDK16, CDK18, CELSR2, CENPT, CEP192, CFAP119, CFAP410, CHKB, CHRD, CHTF18, CHTOP, CLCN7, CLK1, CLK4, CLTCL1, CNBP, CNKSR1, COASY, COL6A3, COL7A1, CPSF7, CRACR2B, CRELD1, CRTC2, CTPS1, CUTA, CYP4F11, CYP4V2, DCTN3, DCUN1D4, DDX11, DDX17, DDX55, DECR2, DENND5A, DENND6B, DERL3, DGAT1, DGKA, DHRS13, DHRS2, DMKN, DNAH1, DNAJC4, DOCK8, DPM2, DPP7, DRC12, DRC3, DSN1, DUSP28, DXO, ECHDC2, EIF2B5, EML3, EML6, ENDOV, EPS8L1, ESPN, EWSR1, EXOC7, F12, FAHD2B, FAM133B, FAM135A, FANCI, FANK1, FASTK, FBXW5, FCHSD1, FCSK, FDX2, FGFR1, FNBP1L, FSCN2, GAA, GALT, GLYR1, GNG5, GPS1, GPT, GRB7, GSDMB, GTF3C1, HAGHL, HCN3, HDAC10, HDLBP, HEMK2, HERPUD2, HEXD, HLA-DMA, HMBS, HNRNPH1, HNRNPH3, HPN, HSPG2, ICOSLG, IDH3A, IDH3G, IFRD2, IFT140, IFT88, IGSF9, IL17RB, IL17RC, ILKAP, IMP4, INTS3, INVS, IPO4, IRF5, IRF7, ITGA10, ITGA7, ITPRID2, ITSN1, IZUMO4, JMJD7-PLA2G4B, JMJD8, KATNB1, KIAA1671, KIF12, KIZ, KLF4, KLHDC4, KLHL21, KLHL35, KNDC1, KRI1, KRIT1, KRT15, KRTCAP2, LARP1B, LDHD, LFNG, LIME1, LLGL1, LMLN, LRCH4, LYPLA2, LZTR1, MAGIX, MAL2, MAMDC4, MAN2A2, MAN2C1, MAP3K12, MAP3K6, MAPKBP1, MATR3, MBTD1, MCF2L2, MCM3AP, MCMDC2, MCOLN1, MCRIP1, MDP1, MECR, MED17, METTL2B, MFSD2B, MIB2, MICAL1, MICALL2, MIIP, MITD1, MMAB, MMP11, MOB2, MOK, MRNIP, MROH6, MRPL23, MRPL28, MST1, MTO1, MUS81, MXD3, MYO15A, NAGK, NBPF9, NCF4, NCKAP5L, NCOR2, NECAB3, NEIL1, NEK8, NEK9, NFATC4, NGDN, NGLY1, NKTR, NME4, NOL3, NOXRED1, NPAS2, NPHP4, NPRL2, NR1H3, NRBP2, NSD1, NT5C3B, NUBP2, NUDT8, NXF1, OBSL1, OGFOD2, OGT, OPLAH, OSGEPL1, P2RX2, P3H1, PAN2, PAXX, PCBP4, PCNT, PCNX2, PDZD7, PFDN5, PHF1, PHKG2, PHPT1, PIDD1, PIGO, PIP5KL1, PITPNM1, PKD1, PLEKHA1, PLEKHG4, PLEKHH2, PLEKHN1, PLXNB2, PNCK, PNPLA7, PODXL, POFUT2, POLM, POLR2G, PPOX, PPP1R16A, PREB, PRPF39, PRPF40B, PRR14, PRRT3, PRX, QKI, RAB11FIP1, RAB24, RABGGTA, RAD52, RAPGEF3, RBM33, RBM45, RBM5, RBM6, RCCD1, REC8, RENBP, REV1, RHBDF2, RHBG, RHOT2, RIPOR1, RNF123, RNF44, RNPEPL1, ROBO3, ROGDI, RPGR, RPL3, RPP21, RPS17, RPS9, RTEL1, RWDD2B, SAMD4A, SASS6, SBF1, SETD4, SGK1, SH2D3A, SH3BP2, SH3TC2, SHMT2, SIGMAR1, SLC10A3, SLC12A9, SLC22A5, SLC25A14, SLC25A37, SLC6A19, SLU7, SLX4, SNRPA1, SNX22, SPAG4, SPAG8, SPEF2, SPEG, SPOCD1, SREBF1, SRRM1, SRSF5, SSR2, ST3GAL1, STARD3NL, STARD9, STUB1, SULT1A2, SUSD2, SYCP3, SYNE1, SYT8, SYVN1, TAPBPL, TCIRG1, TERF2, TGFB1I1, THBS3, TINAGL1, TKFC, TMEM107, TMEM191C, TMEM218, TMEM234, TMEM25, TMEM33, TNFRSF25, TNS1, TOMM40, TONSL, TOP3B, TPCN1, TRAPPC6B, TREX1, TRIM22, TRIM41, TRMU, TRNAU1AP, TSNAXIP1, TTC31, TTLL3, TUBGCP6, TXNRD2, ULK3, UNC45A, VARS2, VPS13D, VPS28, WDR24, WDR73, WDR90, YBX3, YDJC, ZBP1, ZBTB17, ZFP69B, ZNF226, ZNF232, ZNF311, ZNF34, ZNF419, ZNF438, ZNF446, ZNF516, ZNF598, ZNF7, ZYX
